Paper: PMC9636846
Gene lists read by software from the paper's tables and supplementary files (Rummagene). Names were converted to human gene symbols, whatever the organism studied; row order is not kept.

Column: nihms-1840759.nxml--Gene_name
Caption: inclusion of UC patients. GEO accession GSE109142, GSE59071, GSE48958, and GSE117993 are summarized in **Table 1**  TNFRSF gene family members are commonly upregulated in IBD patients coincident with increased GBP1. Transcriptome meta-analysis of IBD patient studies show upregulation of tumor necrosis factor alpha receptor superfamily members (TNFRSF). FC = fold change vs indicated control. UC = ulcerative colitis, IBD = both UC and Crohn’s Disease. GEO accession number as indicatedFC UC vsCtlTNFRSF1BTNFRSF4TNFRSF6BRTEL1-TNFRSF6BTNFRSF9TNFRSF10BTNFRSF10CTNFRSF11ATNFRSF11BTNFRSF12ATNFRSF13BTNFRSF13CTNFRSF14TNFRSF17TNFRSF18TNFRSF21TNFRSF25GBP1MethodPatientsUndergoing treatment
Genes (17): GBP1, TNFRSF10B, TNFRSF10C, TNFRSF11A, TNFRSF11B, TNFRSF12A, TNFRSF13B, TNFRSF13C, TNFRSF14, TNFRSF17, TNFRSF18, TNFRSF1B, TNFRSF21, TNFRSF25, TNFRSF4, TNFRSF6B, TNFRSF9
